Source: Rummagene, which extracts columns of genes from supplementary tables. Genes are given as human symbols even where the study used another organism, and not in the table's order.

Genes (571): A2M, ABCA1, ABCA7, ABL1, ADA, ADCY2, ADIPOR1, ADM, ADRA1A, AGER, AHSG, AKT1, AKT2, AKT3, ALDH3A1, ALOX12, AMFR, AMH, AP3S1, APAF1, APC, APEX1, APOD, APOE, APP, APPL1, APTX, ARG1, ARG2, ARK2C, ASCC1, ASS1, ATG7, ATM, ATP2B1, ATP6AP1, ATP6V0A1, ATP6V0A2, ATP6V0A4, ATP6V0B, ATP6V0C, ATP6V0D1, ATP6V0D2, ATP6V0E1, ATP6V0E2, ATP6V1A, ATP6V1B1, ATP6V1B2, ATP6V1C1, ATP6V1C2, ATP6V1D, ATP6V1E1, ATP6V1E2, ATP6V1F, ATP6V1G1, ATP6V1G2, ATP6V1G3, ATP6V1H, ATP8A2, ATR, AURKB, B2M, BAD, BAG4, BAIAP2, BAIAP2L1, BAK1, BCAR1, BCAR3, BCL2, BCL2A1, BCL2L12, BCL6, BECN1, BGLAP, BMAL1, BMPR1A, BRCA2, C1QA, C1QB, C1QC, C1QTNF12, C1R, C1S, C2, C2CD5, C3, C3AR1, C4B, C5, C5AR1, CACYBP, CALCA, CALR, CARM1, CASP2, CASP3, CASP9, CAT, CAV2, CCL11, CCN2, CCND3, CD36, CD68, CDC42, CDK4, CDK5, CDK6, CDKN1A, CDKN1B, CDKN1C, CDKN2A, CDKN2B, CGAS, CHEK1, CHEK2, CHRNA3, CHRNA4, CHRNA5, CHRNA6, CHRNB2, CHUK, CISD2, CLDN1, CLN8, CLTC, CLU, CNP, CNR1, COL4A2, COMP, COQ7, CR2, CREB1, CRYAB, CSRP3, CTC1, CTDP1, CTNNA1, CTSC, CX3CL1, CYBB, CYCS, CYP1A1, CYP51A1, DAG1, DCN, DDC, DKK1, DLD, DLG4, DNAJA3, DNM2, DNMBP, DNMT3A, DRD2, DRD3, DRD4, ECRG4, EDN1, EDNRB, EEF1E1, EEF2, EIF2S1, EIF4EBP2, ENDOG, ENHO, ENO3, ENPP1, EPO, ERCC1, ERCC2, ERFE, ERO1A, FBXO4, FBXO5, FER, FFAR3, FLVCR1, FOS, FOXC2, FOXG1, FOXM1, FOXO1, FOXO4, FUT7, FZR1, GAB1, GADD45A, GBA1, GCLC, GCLM, GDAP1, GHRHR, GJB1, GJB2, GJB6, GKAP1, GLRX2, GNAI1, GNAI2, GNAO1, GNB1, GNG2, GNRH1, GPLD1, GPR21, GPX1, GPX3, GRB10, GRB14, GRB2, GRM5, GRN, GSK3A, GSK3B, GSN, GSR, GSS, GSTT2, H2AX, HAMP, HDAC1, HFE, HLA-G, HMGA1, HMGA2, HMGCR, HMOX1, HRAS, HTR2A, HTRA2, HYAL2, ICAM1, ID2, IDE, IFNG, IFNGR1, IGF1R, IGF2, IGFBP1, IGFBP2, IGFBP5, IGHMBP2, IL10, IL15, IL1B, IL4, ING2, INPP5D, INPP5K, INS, INSR, INSRR, IRAK1, IRS1, IRS2, IRS4, ITGAM, ITGAV, ITGB2, ITGB3, ITM2B, JUN, JUNB, JUND, KANK1, KAT6A, KCNE2, KCNK3, KCNK9, KCNMB1, KIR2DL4, KL, KMO, KRAS, KRT14, KRT16, KRT25, KRT33B, KRT83, KRTAP4-3, KRTAP4-5, KRTAP4-8, KRTAP4-9, KYNU, LAMA2, LDLR, LEP, LIMS1, LITAF, LMNA, LONP1, LOXL2, LRP1, LRP2, LRP4, LRPAP1, LRRK2, LRSAM1, MAGEA2, MAGEA2B, MAOA, MAP2K1, MAP2K4, MAP3K1, MAP3K3, MAP3K9, MAPK1, MAPK10, MAPK13, MAPK14, MAPK3, MAPK8, MAPKAPK5, MAPT, MARCHF5, MARCO, MBD2, MBD3, MGST1, MIF, MME, MMP7, MNT, MORC3, MPO, MSH2, MSH6, MSR1, MSTN, MT-ATP6, MT-CO1, MT-CO2, MT-ND4, MT1X, MTCL2, MTOR, MYOCD, MZB1, NAGA, NAPEPLD, NCK1, NCOA5, NDEL1, NEFH, NEFM, NEK4, NEK6, NFE2L2, NFIX, NFKB1, NFKB2, NFKBIA, NFKBIE, NLGN1, NOS2, NOS3, NOX1, NOX3, NOX4, NOX5, NPC1, NPC2, NPM1, NPY2R, NPY5R, NQO1, NR1H4, NR5A1, NSMCE2, NTRK1, NUAK1, NUCKS1, NUDT1, NUP62, OGG1, OGT, OPA1, OSBPL8, P2RY1, PAK1, PAWR, PAX2, PAX5, PCK1, PCNA, PDCD4, PDGFRB, PDK2, PDK4, PDX1, PENK, PHIP, PICALM, PID1, PIK3C2A, PIK3CA, PIK3R1, PIK3R2, PIK3R3, PIP4K2A, PIP4K2B, PIP4K2C, PITX3, PLA2G3, PLA2G6, PLA2R1, PLAU, PLK2, PML, PNPT1, POLB, POLG, PPARGC1A, PPP1CA, PPP1R1B, PPP1R9A, PPP1R9B, PPP3CA, PRDM2, PRELP, PRKAA1, PRKACA, PRKCB, PRKCD, PRKCQ, PRKCZ, PRKDC, PRMT6, PRNP, PSEN1, PSEN2, PTEN, PTH1R, PTPN1, PTPN11, PTPN2, PTPRA, PTPRE, RAB11A, RAB11B, RAB5A, RAD54B, RAD54L, RARRES2, RBL1, RELA, RETN, RGN, RHOA, RHOQ, ROCK1, ROMO1, RPE65, RPN2, RPS6KB1, RSL1D1, SCAP, SEC63, SEPTIN9, SERPINA12, SERPINE1, SERPINF1, SERPING1, SESN3, SETX, SH2B2, SH3TC2, SHANK3, SHC1, SHISA6, SHISA7, SIK2, SIN3A, SIRT1, SIRT3, SLC12A2, SLC18A2, SLC25A21, SLC27A4, SLC2A8, SLC30A10, SLC32A1, SLC39A14, SLC6A3, SLC7A11, SMARCC1, SMC5, SMC6, SNX5, SOCS1, SOCS3, SOD1, SOD2, SOD3, SORBS1, SORL1, SOS1, SP1, SPI1, SRC, SREBF1, SRF, SRR, SSH1, STXBP4, TACR3, TBX2, TBX3, TCIRG1, TDP2, TERF2, TERT, TFCP2L1, TFG, TGFB3, TGFBR2, TH, TIMP1, TIMP2, TLR4, TNF, TNFRSF1B, TNK2, TNS2, TOMM40, TP53, TP63, TPRA1, TRAF1, TRAF2, TRAF3, TRAF6, TREM2, TREX1, TRIM2, TRIM72, TRPC6, TSC1, TSC2, TSPO, TTC19, TWIST1, TXN2, TXNRD1, TXNRD2, TYMS, UCP2, UCP3, UGT1A6, ULK3, VASH1, VCAM1, VPS13C, VWA2, WNT1, WNT16, WRN, XDH, YBX1, YPEL3, ZBTB7B, ZDHHC2, ZKSCAN3, ZMIZ1, ZMPSTE24, ZNF106, ZNF277, ZNF354A
Column: Table_1.CSV--gene
Caption: 2A. The gene set of pathways related to Alzheimer's disease can be seen in **Supplementary Table S1**  Click here for additional data file

Genes (26): AIF1, ALOX5, ALOX5AP, ARHGDIB, C1QA, C1QB, C3, C3AR1, CD300A, CD53, CD68, CTSC, CTSS, FCER1G, HAVCR2, HCK, IFI30, LAIR1, LAPTM5, LYN, NCKAP1L, PIK3AP1, PTPRC, SERPINB1, SLC2A5, UCP2
Column: Table_3.CSV--gene
Caption: such as C1QA, C1QB, CTSC, SLC2A5, UCP2, and others, were removed (Figure 5A and **Supplementary Table S3**)  Click here for additional data file

Paper: PMC9326231
